Paper: PMC11682635
Gene lists read by software from the paper's tables and supplementary files (Rummagene). Names were converted to human gene symbols, whatever the organism studied; row order is not kept.

Column: 12935_2024_Article_3591.nxml-Table_1-Target_mRNA
Genes (23): CA9, CD274, CDK4, CTNNB1, E2F3, FGF9, FOXM1, GLI1, HK2, HK3, HLA-F, HMGA1, HMGA2, IGF1R, KDM5B, LDHA, MYC, PARK7, PDPN, PKM, SERPINH1, SLC7A5, ZEB1

Column: 12935_2024_Article_3591.nxml-Table_2-Target_mRNA
Genes (5): CCND1, CREB1, IGF2, MYC, TRPM7
